Paper: PMC5582157
Gene lists read by software from the paper's tables and supplementary files (Rummagene). Names were converted to human gene symbols, whatever the organism studied; row order is not kept.

Column: Data_Sheet_5.XLSX-L-FT-GeneSymbol
Caption: Click here for additional data file
Genes (19): ALDH1L1, ALDH3A2, CYP17A1, CYP26A1, CYP46A1, CYP7A1, CYP7B1, FMO5, GNMT, GSTA1, GSTA2, GSTM2, GSTM3, GSTT2, NNMT, SULT1A1, SULT1E1, UGT1A10, UGT1A5

Column: Data_Sheet_5.XLSX-S-nonFT-GeneSymbol
Caption: Click here for additional data file
Genes (8): AKR1B10, ALDH1A1, ALOX5AP, FMO2, INMT, NME1, PNMT, XDH

Column: Data_Sheet_5.XLSX-S-FT-GeneSymbol
Caption: Click here for additional data file
Genes (5): ALOX5AP, CYP2E1, INMT, PNMT, XDH
